Paper: PMC5865663
Source: Rummagene, which extracts columns of genes from supplementary tables. Genes are given as human symbols even where the study used another organism, and not in the table's order.

Column: oncotarget-09-14193-s002.docx-0-Supplementary_Table_S2_Somatic_mutation_Genes_which_are_high_frequency_in_TP53_signature_MT_TCGA_data
Caption: seen in the TP53 signature MT type than in the WT type (Figure 3A, **Supplementary Table 2**)
Genes (78): ADAMTS18, ADGRL3, AFF2, ANKRD30B, APOB, ASH1L, ASXL2, BAZ1A, BOD1L1, BRCA1, CACNA1B, CENPF, COL12A1, COL4A6, CPLANE1, CSMD2, CUL7, DCC, DDR2, DISP2, DNAH17, DNAH7, DNAH9, DOCK11, DSE, DST, ERCC6, EYS, F5, FAT3, FLG, FRAS1, FYCO1, GOLGA4, GOLGB1, GON4L, HECW1, HIF3A, HUWE1, ICE1, ITSN2, KIAA1210, KIF13A, KIF4A, LRP1, LRP2, MAP3K10, MGA, MUC16, MUC17, MXRA5, MYH14, NID1, NRXN3, OR12D3, PEG3, PKHD1L1, PNPLA3, PPP1R3A, PTPN22, PXDNL, RB1, RELN, RNF213, SCN10A, SYNE1, TEP1, TNXB, TP53, TPR, TRIM6, TTN, UBR4, USH2A, VCAN, XIRP2, ZDBF2, ZFR

Column: oncotarget-09-14193-s002.docx-0-Supplementary_Table_S2_Somatic_mutation_Genes_which_are_high_frequency_in_TP53_signature_MT_TCGA_data_4
Caption: seen in the TP53 signature MT type than in the WT type (Figure 3A, **Supplementary Table 2**)
Genes (53): ADGRB1, ADGRL3, AKAP9, ANK1, ATRX, BRCA1, CACNA1B, CACNA1F, CENPF, CLSTN2, COL18A1, CSMD2, CYP4F11, DDR2, DNAH7, DNAH9, DOCK11, DST, DYNC2H1, EYS, F5, FAT3, FRAS1, GOLGB1, HSPG2, KCNT2, KIAA1210, LAMA1, LAMA3, LRP1, LRP2, MUC12, MYH14, MYO18B, NBEAL2, OR2G3, PKHD1L1, PNPLA3, PPP1R3A, PREX1, PXDNL, RB1, RELN, SALL1, SEMA5A, TP53, TRERF1, TRIM6, USH2A, VWF, WDR81, ZFPM2, ZNF506
